Paper: PMC12227613
Gene lists read by software from the paper's tables and supplementary files (Rummagene). Names were converted to human gene symbols, whatever the organism studied; row order is not kept.

Column: 41522_2025_759_MOESM1_ESM.pdf-317-Reverse
Genes (6): IMPDH1 PDCD2 RHO RP1 RP2 RP9
